Paper: PMC9553775
Source: Rummagene, which extracts columns of genes from supplementary tables. Genes are given as human symbols even where the study used another organism, and not in the table's order.

Column: 40266_2022_Article_966.nxml--Gene
Caption: both antihypertensive drug efficacy as well as drug-induced side effects [69, 70]. In Table **1**  Selected gene polymorphisms affecting the clinical response to antihypertensive drugsACEADD1GNB3NEDD4LNPHS1CAMK1DSCNN1GGPR83NOS3PRKCABDKRB2KCNMB1CACNA1CCACNB2CYP3A5CYP3A4ABCB1
Genes (17): CYP3A5 ABCB1 ADD1 CYP3A4 GNB3 NEDD4L CACNB2 KCNMB1 PRKCA ACE GPR83 CAMK1D NOS3 CACNA1C BDKRB2 SCNN1G NPHS1
